Gene lists read by software from the paper's tables and supplementary files (Rummagene). Names were converted to human gene symbols, whatever the organism studied; row order is not kept.

Genes (24): CXCL2, CASR, RORB, RELB, CASP4, PDE3A, LPAR1, SLC7A11, PAX2, EIF3H, NTF3, FGF8, TRPM1, SIM2, NCAM1, ADM, ITGA4, MAL2, SALL1, GPR143, RPSA, ORM1, DNMT1, BOC
Column: v1.xml-TABLE_3-Unnamed_0

Genes (28): AQP4, MASP1, RORA, LRRC41, SOD1, ADAM10, ADIPOQ, NUMB, RASSF1, EPHA7, MYO15A, INPP5J, LIF, RYR2, GJA4, SAMD4A, ARNT, CKLF, MAPK10, VPS39, MYC, DSG1, PMM1, POLE2, STON2, CCR5, PROKR1, PDP1
Column: v1.xml-TABLE_4-Unnamed_0

Genes (17): HMGA2, PHKA2, MED13L, FABP1, CD47, KLRC1, SMYD1, DRP2, BRAP, FARP2, GABRG2, SOD1, TIAM1, PTPN9, KCNQ5, TTR, COPS3
Column: v1.xml-TABLE_6-Unnamed_0

Genes (20): TRAF1, TRAF2, TLR2, TLR1, IRAK2, TRAF6, TRAF4, TLR9, IRF7, TLR4, TRAF3, NOS1, IRAK3, IRF2, STAT1, STAT2, IRF1, TLR3, IRAK1, NOS2
Column: v1.xml-TABLE_7-Unnamed_0

Paper: PMC2943147
